Paper: PMC8586505
Gene lists read by software from the paper's tables and supplementary files (Rummagene). Names were converted to human gene symbols, whatever the organism studied; row order is not kept.

Column: Table_1.docx-0-Gene
Caption: transcription of control RNA samples then normalized to HPRT. Primer sequences were listed in **Supplementary Table 1**  Click here for additional data file
Genes (11): ANXA2, BGN, CALU, EDIL3, FN1, GREM1, MMP2, PTX3, SERPINE1, STC1, TGFB2
